Gene lists read by software from the paper's tables and supplementary files (Rummagene). Names were converted to human gene symbols, whatever the organism studied; row order is not kept.

Genes (157): SACK1B, ANXA2, AIF1, SDF4, ANXA5, COPG1, HSP90B1, CTSD, ACTR3, PPME1, RAD21, MAP2K2, SRC, HMGB2, GEMIN4, TIMM50, ILF2, SPPL2C, TKT, XRN2, CSDE1, CTNNA1, PDLIM7, SQSTM1, DDX1, OBSCN, DPM1, ILF3, DDX5, CANX, PARK7, PRUNE1, AIMP1, RACK1, ACLY, TP53, ACOT9, RHEB, FOXRED1, SRSF1, EIF3CL, CNN2, HDAC2, NRAS, HAX1, HSPA5, RPS4X, ERAP1, SRP68, FDPS, CYFIP1, KIF5C, PSME2, NUBP2, IDH2, FAM120A, CDC45, TRIM27, PRDX6, STAU1, PKM, LSM14B, MAPK13, ELAVL1, CAND1, STAU2, DYRK3, MATR3, DDX39A, PRDX1, CALM1, NSF, NOLC1, NAP1L1, CLPX, VCP, PAWR, MRPL39, MLH1, SET, TBC1D15, PARVA, TARDBP, GBF1, SND1, IGF2BP3, PPP1CA, H2AC4, ACTN4, MRPS22, ESRP2, KLF16, ALDOA, FANCI, APRT, CRY2, DDX21, CAVIN1, UBAP2L, RPTOR, CAPZA2, GGCT, PPP2CA, UGDH, FIP1L1, PER2, DERL1, SPTLC2, DNAJA1, SERPINB6, SLC2A1, PGK1, PSMF1, PRKAA1, NMD3, MYC, TMED10, PRKD2, ESYT2, VAPB, SMC3, CLINT1, AP3M1, ENO1, TRIM72, ANP32A, SMC1A, EEF2, FLOT2, HNRNPK, USP10, P4HB, FASTKD5, CFL1, NME2, DDX19B, ABCF2, WDR5, HYOU1, LIPE, ISOC1, EXOC4, ARHGEF2, ZC3H18, NUP62, PPP1CC, P4HA1, YTHDF2, ZNF384, NOP56, UBE2Z, DHX36, TNPO3, BAG3, ARAF, NAE1, MYBBP1A
Column: 41467_2019_11111_MOESM3_ESM.xlsx-Sheet1-Unnamed_2
Caption: aldolase (FBA) A and pyruvate kinase M (PKM), as well as the serine/threonine-protein phosphatase PP**1**  Supplementary Data 1

Paper: PMC6646387
